Source: Rummagene, which extracts columns of genes from supplementary tables. Genes are given as human symbols even where the study used another organism, and not in the table's order.

Genes (207): ACAD9, ACOT7, ACSF2, ACSS1, ADAR, AFDN, AGTRAP, AKAP8, ANP32A, ANP32E, ANXA11, AP2M1, APOB, ARFGEF1, ARHGEF1, ARL6IP1, ARPC1B, ATP6V1C1, BROX, BZW2, C1orf116, C6orf132, CAPG, CAPS, CD2AP, CDC42, CELF1, CGN, CHD4, CHORDC1, CHP1, CLIC1, CNPY3, COLGALT1, COPS7B, CPSF1, CPT1A, CREBBP, CRNKL1, CS, CSE1L, CSNK2A1, CSNK2B, CSTF1, CTBP2, CTNNBL1, CTSB, CTSD, CTTN, CYRIB, DARS2, DBNL, DCUN1D1, DDX17, DDX3X, DDX6, DHCR24, DHCR7, DHX15, DHX36, DHX9, DIDO1, DNAJA3, DNAJC8, DTX3L, DUT, EIF2A, EPPK1, ERG28, ERO1A, ESYT1, F11R, FTL, FUBP3, GFM1, GNL1, GPX2, HCFC1, HDGF, HGD, HLA-A, HNRNPA1, HNRNPD, HNRNPH1, HNRNPM, HNRNPR, HNRNPU, IARS2, ILKAP, IPO5, IPO7, LAMTOR1, LARP4B, LCP1, LMO7, MAPK13, MICU1, MKI67, MRRF, MSH6, MSI2, MYO1E, NAA50, NCK1, NFKB1, NFS1, NHLRC2, NONO, NQO1, NSUN2, NUCLEOLIN, NUMA1, OGFR, OTUB1, PAK2, PARP1, PARP9, PAXX, PCNP, PDCD5, PDPR, PDS5B, PGD, PLEC, PLS3, PLSCR1, POFUT1, PPME1, PPP1CA, PPP1CC, PRKCI, PRKDC, PRMT1, PRPF19, PSMB10, PSMB3, PSMD6, PSMF1, PUF60, PYGB, RAB14, RAB7A, RALY, RBM15, RBM4, RBM4B, RBM8A, RCC2, RCN2, RDH10, RPRD1B, RTCA, RUVBL1, SAFB, SAFB2, SF3B3, SGPL1, SIN3A, SLC25A24, SLC27A4, SMARCD2, SMC3, SORD, SPAG9, SPR, SQSTM1, SRP14, SRRT, SSB, STAT1, STAT3, STAU1, STIP1, STMN1, SUPT5H, SYMPK, SYNE2, TAGLN2, TALDO1, TAPBP, TARS1, TBL1XR1, TCERG1, THEM6, TMEM63A, TOMM34, TOP2A, TOP2B, TOR1AIP1, TP53RK, TPD52L2, TSFM, UBE2M, USP47, VAMP8, VAV2, VCPIP1, WDR5, WDR77, WDR82, XPO1, XPO5, XRN2, YIPF3, ZC3H11A, ZFP91, ZFR
Column: 535_2021_1802_MOESM1_ESM.xlsx-Table_S1-Unnamed_3
Caption: Supplementary file1 (XLSX 347 KB)

Genes (17): CAV1, CGREF1, COL16A1, COL18A1, COXFA4, DPT, ERGIC1, FAM3B, FCGBP, MUC6, NDUFS1, PTGFRN, RAB3A, RAB3D, TFF1, TFF2, UTRN
Column: 535_2021_1802_MOESM1_ESM.xlsx-Table_S2-Unnamed_3
Caption: Supplementary file1 (XLSX 347 KB)

Paper: PMC8370908
